Paper: PMC12238561 (part 4 of 17)
Source: Rummagene, which extracts columns of genes from supplementary tables. Genes are given as human symbols even where the study used another organism, and not in the table's order.

Column: 42003_2025_8460_MOESM2_ESM.xlsx-IDs_S07_SC_C2_3h-Unnamed_5
Genes (1769): AACS, AAMP, AARS1, AARS2, ABAT, ABCC3, ABCD3, ABCE1, ABCF1, ABHD10, ABHD11, ABHD14B, ABI1, ABRAXAS2, ACAA1, ACAA2, ACACA, ACAD9, ACADM, ACADS, ACADSB, ACADVL, ACAT1, ACAT2, ACBD3, ACBD5, ACIN1, ACLY, ACO1, ACO2, ACOT11, ACOT2, ACOX1, ACP1, ACSL1, ACSL3, ACSL4, ACSL5, ACSS2, ACTB, ACTL6A, ACTN1, ACTN2, ACTN4, ACTR1B, ACTR2, ACTR3, ACY1, ACY3, ADA, ADAM10, ADAM9, ADAR, ADD1, ADD3, ADH1C, ADH5, ADI1, ADPGK, ADPRS, ADRM1, AFDN, AFG3L2, AGMAT, AGPS, AGR2, AGR3, AGRN, AHCY, AHCYL1, AHNAK, AHSA1, AIFM1, AIMP1, AK1, AK2, AK3, AK4, AKAP8, AKR1A1, AKR1B10, AKR1C3, AKR7A2, AKR7A3, ALB, ALDH18A1, ALDH1A1, ALDH1B1, ALDH2, ALDH3A1, ALDH3A2, ALDH6A1, ALDH7A1, ALDH9A1, ALDOA, ALDOB, ALDOC, ALYREF, AMPD2, ANKRD36C, ANKS4B, ANP32A, ANP32B, ANPEP, ANXA1, ANXA10, ANXA11, ANXA13, ANXA2, ANXA3, ANXA4, ANXA5, ANXA7, AP1B1, AP1G1, AP1M2, AP2A1, AP2A2, AP2B1, AP2M1, AP3B1, AP3D1, APEH, APEX1, API5, APMAP, APOA4, APOL2, APP, APRT, ARCN1, ARF1, ARF4, ARF5, ARFGEF2, ARFIP1, ARHGAP1, ARHGAP17, ARHGAP18, ARHGDIA, ARHGEF16, ARL6IP5, ARL8B, ARPC1A, ARPC1B, ARPC2, ARPC3, ARPC4, ARPC5, ARRB1, ASAH1, ASAP2, ASL, ASPH, ASS1, ATAD3A, ATIC, ATL2, ATL3, ATOX1, ATP13A1, ATP1A1, ATP1B1, ATP1B3, ATP2A2, ATP2B1, ATP5F1A, ATP5F1B, ATP5F1C, ATP5F1D, ATP5PB, ATP5PD, ATP5PF, ATP5PO, ATP6V1A, ATP6V1B2, ATP6V1C1, ATP6V1H, ATXN10, ATXN2L, BAG6, BAIAP2L1, BAX, BCAP31, BCAS1, BCKDHA, BDH2, BKGD, BLVRB, BPNT1, BRI3BP, BROX, BSG, BTF3, BUB3, BZW1, BZW2, C1QBP, C1orf116, C6orf132, CA2, CAB39, CACYBP, CAD, CALM1, CALML4, CALR, CALU, CAMK2D, CAMK2G, CAMSAP3, CAND1, CANT1, CANX, CAP1, CAPG, CAPN1, CAPN2, CAPN5, CAPNS1, CAPRIN1, CAPZA1, CAPZA2, CAPZB, CARM1, CARMIL1, CARS1, CASK, CASP3, CASP6, CAST, CAT, CBR1, CBX3, CBX5, CC2D1A, CCAR1, CCAR2, CCDC47, CCDC6, CCT2, CCT3, CCT4, CCT5, CCT6A, CCT7, CCT8, CD151, CD2AP, CD44, CD46, CD59, CD63, CD9, CDC37, CDC42, CDC42BPB, CDC50A, CDH1, CDH17, CDHR2, CDHR5, CDK5RAP3, CDK9, CDKN2AIP, CDV3, CEMIP2, CES2, CFL1, CGN, CHCHD3, CHD4, CHGA, CHMP2A, CHMP4B, CHMP5, CHORDC1, CHP1, CHTOP, CIAO2B, CIAPIN1, CIB1, CKAP4, CKAP5, CKB, CKMT1B, CLCA1, CLDN3, CLIC1, CLIC5, CLINT1, CLMN, CLTA, CLTB, CLTC, CMAS, CMBL, CMPK1, CNDP2, CNN2, CNN3, CNNM1, CNOT12, CNPY2, COASY, COG5, COL17A1, COL4A2, COLGALT1, COMT, COPA, COPB1, COPB2, COPE, COPG1, COPS2, COPS3, COPS4, COPS5, COPZ1, COQ9, CORO1B, CORO1C, COTL1, COX4I1, COX5A, COX5B, COX6B1, COX6C, COXFA4L3, CPD, CPNE1, CPNE3, CPOX, CPS1, CPSF6, CPT1A, CPT2, CRAT, CRK, CRKL, CRYBG1, CRYBG2, CRYL1, CRYZ, CS, CSDE1, CSE1L, CSNK2A3, CSRP1, CST3, CSTB, CSTF2, CTBP2, CTNNA1, CTNNB1, CTNND1, CTPS1, CTSA, CTSB, CTSD, CTSE, CTSZ, CTTN, CUL3, CXADR, CYB5A, CYB5B, CYB5R3, CYBA, CYBRD1, CYC1, CYCS, CYFIP1, CYP2S1, CYP51A1, DAD1, DAP3, DARS1, DARS2, DBI, DBNL, DCPH1, DCPS, DCTD, DCTN1, DCTN2, DCTN3, DCTPP1, DCUN1D1, DDAH1, DDAH2, DDB1, DDC, DDOST, DDRGK1, DDX1, DDX17, DDX19B, DDX21, DDX23, DDX39B, DDX3X, DDX42, DDX46, DDX5, DDX6, DECR1, DEK, DENR, DGKA, DHCR7, DHRS4, DHX15, DHX30, DHX9, DIABLO, DIAPH1, DIAPH3, DKC1, DLAT, DLD, DLG1, DLST, DMBT1, DNAJA2, DNAJB1, DNAJB11, DNAJC10, DNAJC13, DNAJC3, DNAJC7, DNAJC8, DNAJC9, DNM1L, DNM2, DPM3, DPP3, DPP4, DPYSL2, DRAP1, DSC2, DSG2, DSP, DSTN, DTYMK, DUSP3, DYNC1H1, DYNC1I2, DYNC1LI1, DYNLL2, ECH1, ECHDC1, ECHS1, ECI2, ECPAS, EDF1, EEA1, EEF1A1, EEF1B2, EEF1D, EEF1G, EEF2, EFHD2, EFTUD2, EGLN1, EHD1, EHD4, EHHADH, EIF1B, EIF2A, EIF2AK2, EIF2S1, EIF2S2, EIF2S3, EIF3A, EIF3B, EIF3CL, EIF3E, EIF3F, EIF3G, EIF3H, EIF3I, EIF3J, EIF3L, EIF4A1, EIF4A2, EIF4A3, EIF4B, EIF4E, EIF4G1, EIF4G2, EIF4H, EIF5, EIF5A, EIF5B, EIF6, ELAVL1, ELMOD2, ELOB, ELOC, EMC1, EMD, EML2, EML4, ENO1, ENO2, ENSA, EPB41L1, EPB41L2, EPB41L3, EPCAM, EPHX1, EPHX2, EPN1, EPPK1, EPRS1, EPS15, EPS15L1, EPS8, EPS8L2, EPS8L3, ERAP1, ERG28, ERGIC1, ERH, ERLIN2, ERMP1, ERO1A, ERP29, ERP44, ESD, ESYT1, ESYT2, ETF1, ETFA, ETFB, ETFDH, ETHE1, EVPL, EWSR1, EXOC7, EZR, F11R, FABP1, FABP2, FABP5, FADS2, FAM114A1, FAM120A, FAM162A, FAM3C, FAM3D, FARSA, FARSB, FASN, FBL, FBLIM1, FBP1, FBP2, FCGBP, FDFT1, FDPS, FDX1, FDXR, FEN1, FER1L6, FH, FHL2, FKBP1A, FKBP3, FKBP4, FLII, FLNA, FLNB, FLOT1, FN3KRP, FNDC3A, FRRS1, FSIP2, FUBP1, FUBP3, FUCA1, FUT3, FXR1, G3BP1, G3BP2, G6PD, GAK, GALE, GALM, GALNT1, GALNT3, GALNT7, GALT, GANAB, GAPDH, GARS1, GART, GATM, GBE1, GCC2, GCLC, GCN1, GCNT3, GDA, GDI1, GDI2, GET3, GFPT1, GGA3, GGCT, GGH, GHITM, GIPC1, GIPC2, GLB1, GLG1, GLO1, GLOD4, GLRX, GLRX3, GLS, GLUD1, GLUL, GMDS, GMFB, GMPPA, GMPPB, GNA11, GNAI3, GNAS, GNB2, GNS, GOLGA2, GOLGA5, GOLGB1, GOLM1, GOT1, GOT2, GPA33, GPC3, GPD1L, GPD2, GPHN, GPI, GPS1, GPX2, GPX4, GRB2, GRHPR, GRN, GRPEL1, GSN, GSPT1, GSR, GSS, GSTA1, GSTK1, GSTM1, GSTM3, GSTO1, GSTP1, GSTZ1, GTF2I, H1-0, H1-4, H1-5, H2AC6, H2BC18, H3C12, H4C16, HACL2, HADH, HADHA, HADHB, HARS1, HDGF, HDHD3, HDHD5, HDLBP, HEBP1, HEBP2, HECTD3, HEPH, HEXA, HEXB, HGD, HGS, HIBCH, HID1, HINT1, HINT2, HIP1R, HK2, HKDC1, HLA-A, HLA-C, HLA-DRB1, HLA-G, HM13, HMGA1, HMGB1, HMGB2, HMGCL, HMGCS1, HMGCS2, HMGN1, HMOX1, HMOX2, HNRNPA0, HNRNPA1, HNRNPA2B1, HNRNPA3, HNRNPC, HNRNPD, HNRNPDL, HNRNPF, HNRNPH1, HNRNPH3, HNRNPK, HNRNPL, HNRNPLL, HNRNPM, HNRNPR, HNRNPU, HNRNPUL1, HNRNPUL2, HP1BP3, HPCAL1, HPGD, HPRT1, HSD17B10, HSD17B11, HSD17B12, HSD17B2, HSD17B4, HSD17B8, HSDL2, HSP90AA1, HSP90AB1, HSP90B1, HSPA1A, HSPA4, HSPA4L, HSPA5, HSPA8, HSPA9, HSPB1, HSPD1, HSPE1, HSPH1, HUWE1, HYOU1, IARS1, IARS2, IDE, IDH1, IDH2, IDH3A, IDH3B, IDI1, IFT81, IGF2BP2, IGF2R, IGFBP2, IK, ILF2, ILF3, ILK, IMMT, IMPA1, IMPDH2, INF2, INPP4B, IPO4, IPO5, IPO7, IQGAP1, IQGAP2, IRF2BP2, IRGQ, IST1, ITGA2, ITGA3, ITGA6, ITGB1, ITGB4, ITLN1, ITPA, ITPR3, ITSN1, IVD, JAKMIP3, JPT1, JUP, KARS1, KHDRBS1, KHSRP, KIAA1217, KIF13B, KIF5B, KLC4, KLK6, KPNB1, KRT1, KRT18, KRT19, KRT20, KRT6B, KRT7, KRT8, KRT9, KTN1, KYAT3, LACTB2, LAD1, LAMP1, LAP3, LARS1, LASP1, LBR, LDHA, LDHB, LDLR, LETM1, LGALS3, LGALS3BP, LGALS4, LIMA1, LIN7C, LLGL2, LMAN1, LMAN2, LMNA, LMNB1, LMNB2, LMO7, LNPK, LOC102724023, LONP1, LPP, LRBA, LRP1, LRPAP1, LRPPRC, LRRC47, LRRC59, LRRFIP1, LSM4, LSM6, LSM7, LSR, LSS, LTA4H, LTF, LUC7L2, LUC7L3, LYAR, LYN, LYPLA2, LYZ, M6PR, MACF1, MACROH2A1, MACROH2A2, MAD2L1, MAGT1, MAN2A1, MANF, MAOA, MAOB, MAP1S, MAP2K1, MAP2K2, MAP2K3, MAP4, MAPK1, MAPK3, MAPRE1, MAPRE2, MARCKS, MARCKSL1, MARK2, MARS1, MAT2A, MAT2B, MATR3, MAVS, MCCC1, MCCC2, MCM2, MCM3, MCM6, MCM7, MCTS1, MCU, MDH1, MDH2, ME1, MESD, METAP2, MGAM2, MIA3, MIF, MISP, MIX23, MLEC, MME, MMS19, MMUT, MOGS, MPST, MRPL11, MRPL12, MRPL18, MRPL43, MRPL49, MRPS2, MRPS22, MRPS27, MRPS28, MRPS31, MRPS35, MRTO4, MT-CO2, MTA2, MTAP, MTCH2, MTDH, MTHFD1, MTMR3, MTREX, MTTP, MUC1, MUC13, MUC17, MUC2, MUC5AC, MUC6, MVD, MVP, MYBBP1A, MYBL1, MYCBP, MYDGF, MYH10, MYH14, MYH9, MYL1, MYL12A, MYL6, MYO15B, MYO18A, MYO1A, MYO1C, MYO1D, MYO1E, MYO5B, MYO6, MYO7B, MYOF, NAA15, NAE1, NAMPT, NANS, NAP1L4, NAPA, NAPG, NAPRT, NARS1, NASP, NCBP1, NCKAP1, NCLN, NDRG1, NDUFA10, NDUFA12, NDUFA13, NDUFA2, NDUFA3, NDUFA5, NDUFA7, NDUFB10, NDUFB4, NDUFS1, NDUFS5, NDUFS6, NDUFS8, NDUFV1, NDUFV2, NENF, NFKB1, NHERF1, NHLRC2, NIBAN2, NIPSNAP1, NIPSNAP2, NME1, NME2, NMI, NMT1, NNT, NOLC1, NOMO3, NONO, NOP2, NOP56, NOP58, NPC2, NPEPPS, NPHP4, NPM1, NPTN, NQO1, NSDHL, NSF, NSFL1C, NSUN2, NUCB1, NUCB2, NUCLEOLIN, NUDC, NUDCD1, NUDT21, NUDT5, NUMA1, NUMB, NUP153, NUP155, NUP62, NUP93, NUP98, NUTF2, OAS1, OAS3, OAT, OCIAD1, OCIAD2, OCLN, OGDH, OLA1, OLFM4, OPA1, OSBP, OTC, OTUB1, OXA1L, OXCT1, P4HA1, P4HA2, P4HB, PA2G4, PABPC1, PABPN1, PACSIN2, PAFAH1B1, PAICS, PAK1, PAK2, PANK4, PAPSS1, PAPSS2, PARK7, PARP1, PARP4, PATL1, PAXX, PBDC1, PC, PCBP1, PCBP2, PCCA, PCK1, PCK2, PCMT1, PCNA, PCNP, PCYOX1, PCYT1A, PCYT2, PDAP1, PDCD10, PDCD4, PDCD6, PDCD6IP, PDHA1, PDHB, PDIA3, PDIA4, PDIA5, PDIA6, PDK1, PDLIM1, PDLIM2, PDLIM5, PDS5A, PDS5B, PDXDC1, PEBP1, PEPD, PEX11B, PEX19, PFAS, PFDN6, PFKFB2, PFKL, PFKP, PFN1, PGAM1, PGAM5, PGD, PGK1, PGLS, PGM1, PGM2, PGM3, PGRMC1, PGRMC2, PHB1, PHB2, PHGDH, PICALM, PIGR, PIK3C2A, PIR, PITPNA, PITPNB, PITRM1, PKM, PKP2, PKP3, PLAA, PLBD1, PLCB3, PLEC, PLEKHA1, PLIN3, PLOD1, PLOD2, PLOD3, PLPBP, PLS1, PLS3, PLXNB2, PML, PMM2, PMPCA, PMPCB, PNN, PNP, PNPLA6, PNPO, POF1B, POLR2H, POR, PPA1, PPA2, PPCS, PPIA, PPIB, PPIF, PPL, PPM1A, PPME1, PPP1CA, PPP1CB, PPP1R12A, PPP1R7, PPP2CB, PPP2R1A, PPP2R2A, PPP3CA, PPP4R1, PRDX1, PRDX2, PRDX3, PRDX4, PRDX5, PRDX6, PREP, PRKAA1, PRKAR2A, PRKCSH, PRKDC, PRPF19, PRPF3, PRPF31, PRPF40A, PRPF6, PRPF8, PRPS1, PRPSAP2, PRR15, PRRC2C, PRXL2A, PRXL2B, PSAP, PSAT1, PSIP1, PSMA1, PSMA3, PSMA4, PSMA5, PSMA6, PSMA7, PSMB1, PSMB4, PSMB5, PSMB6, PSMB7, PSMB8, PSMC1, PSMC2, PSMC3, PSMC4, PSMC5, PSMC6, PSMD1, PSMD10, PSMD11, PSMD12, PSMD13, PSMD14, PSMD2, PSMD3, PSMD4, PSMD5, PSMD6, PSMD7, PSMD8, PSME1, PSME2, PSME3, PTBP1, PTCD3, PTER, PTGR1, PTK2, PTPA, PTPN11, PTPN12, PTPRF, PUF60, PXN, PYCARD, PYCR1, PYGB, QARS1, QDPR, QSOX1, RAB10, RAB11B, RAB14, RAB18, RAB1A, RAB1B, RAB27A, RAB27B, RAB2A, RAB35, RAB5C, RAB6A, RAB7A, RAC1, RACK1, RAD23B, RAD50, RALA, RALY, RAN, RANBP1, RANBP2, RANGAP1, RAP1B, RAP2B, RAPH1, RARS1, RBBP4, RBBP7, RBM10, RBM14, RBM25, RBM4, RBM47, RBM8A, RBMX, RBP2, RCC1, RCC2, RCN1, RDH11, REEP5, REEP6, RETSAT, RHOA, RHOF, RHOT2, RNASE1, RNASET2, RNF213, RNH1, RNMT, RNPEP, ROCK2, RPA1, RPIA, RPL10, RPL10A, RPL11, RPL12, RPL13, RPL13A, RPL14, RPL15, RPL17, RPL18, RPL18A, RPL19, RPL21, RPL22, RPL23, RPL23A, RPL24, RPL26, RPL27, RPL27A, RPL28, RPL29, RPL3, RPL30, RPL31, RPL32, RPL34, RPL35, RPL35A, RPL36, RPL36A, RPL38, RPL4, RPL5, RPL6, RPL7, RPL7A, RPL8, RPLP0, RPLP2, RPN1, RPN2, RPS10, RPS11, RPS12, RPS13, RPS14, RPS15A, RPS16, RPS17, RPS18, RPS19, RPS2, RPS20, RPS21, RPS23, RPS24, RPS25, RPS26, RPS27A, RPS27L, RPS28, RPS3, RPS3A, RPS4X, RPS5, RPS6, RPS6KA1, RPS6KA3, RPS7, RPS8, RPS9, RPSA, RRBP1, RSL1D1, RTCB, RTN4, RTRAF, RUVBL1, RUVBL2, S100A10, S100A11, S100A13, S100A14, S100A16, S100A4, S100A6, SACK1B, SACK1H, SACM1L, SAE1, SAFB2, SAMM50, SAR1A, SAR1B, SARNP, SARS1, SARS2, SART3, SBDS, SCARB2, SCD, SCFD1, SCIN, SCP2, SCRIB, SCRN1, SCYL1, SCYL2, SDCBP, SDHA, SDHB, SEC13, SEC16A, SEC22B, SEC23A, SEC23IP, SEC24C, SEC31A, SEC61A1, SEC61B, SEC62, SELENBP1, SELENOO, SEPHS1, SEPTIN11, SEPTIN2, SEPTIN7, SEPTIN8, SEPTIN9, SERBP1, SERPINA1, SERPINB1, SERPINB5, SERPINB6, SERPINB9, SERPINH1, SET, SF1, SF3A1, SF3A3, SF3B1, SF3B2, SF3B3, SFN, SFPQ, SFXN1, SFXN3, SGPL1, SGTA, SH3BGRL, SH3BGRL3, SH3BP1, SH3GL1, SH3GLB2, SH3KBP1, SHC1, SHMT1, SHMT2, SHROOM3, SHTN1, SI, SKP1, SLC12A2, SLC16A1, SLC16A3, SLC17A5, SLC25A1, SLC25A13, SLC25A24, SLC25A3, SLC25A5, SLC25A6, SLC2A1, SLC35B2, SLC3A2, SLC4A4, SLC67A1, SLC6A8, SLK, SLMAP, SMARCA5, SMARCC2, SMC1A, SMC3, SMCHD1, SMIM24, SMS, SND1, SNRNP200, SNRNP70, SNRPA1, SNRPB2, SNRPD2, SNRPD3, SNRPF, SNRPN, SNU13, SNW1, SNX1, SNX12, SNX2, SNX30, SNX6, SOD1, SORBS2, SORD, SPAG9, SPG11, SPINT1, SPINT2, SPR, SPTAN1, SPTBN1, SPTLC1, SQOR, SRC, SRI, SRP14, SRP68, SRP72, SRP9, SRPRB, SRRM2, SRRT, SRSF1, SRSF11, SRSF2, SRSF3, SRSF5, SRSF7, SRSF9, SSB, SSH3, SSRP1, ST13, ST14, STAG1, STARD10, STAT1, STAT3, STIP1, STK24, STK39, STMN1, STOML2, STRAP, STT3A, STT3B, STX7, STXBP2, SUB1, SUCLA2, SUCLG1, SUCLG2, SUGT1, SULT1A3, SULT1B1, SULT1C2, SUMF2, SUPT16H, SURF4, SVIL, SWAP70, SYAP1, SYNCRIP, SYNE1, SYNE2, SYNJ2BP, SYNPO2, SYTL4, TACSTD2, TAF15, TAGLN2, TALDO1, TARDBP, TARS1, TBC1D8B, TBCA, TBCB, TBCD, TBL2, TCEA1, TCERG1, TCOF1, TCP1, TECR, TES, TF, TFAM, TFF2, TFF3, TFG, TFRC, TGM2, THEM6, THOP1, THRAP3, THUMPD1, TIMM44, TIMM8B, TJP1, TJP2, TKFC, TKT, TLN1, TM9SF2, TM9SF3, TM9SF4, TMC5, TMED10, TMED2, TMED3, TMED9, TMEM205, TMF1, TMOD3, TMPO, TMX1, TNIK, TOM1, TOMM5, TOMM70, TOP1, TOR1AIP1, TOR1AIP2, TP53BP1, TP53I11, TP53I3, TPD52, TPD52L2, TPI1, TPM1, TPM3, TPM4, TPMT, TPP2, TPR, TPT1, TRA2B, TRAM1, TRAP1, TRIM25, TRIM28, TRIP4, TRIR, TSG101, TSN, TSPAN8, TST, TTC1, TTC38, TTLL12, TTN, TUBA1B, TUBA4A, TUBB, TUBB2A, TUBB4B, TUFM, TWF1, TWF2, TXLNA, TXN, TXN2, TXNDC12, TXNDC17, TXNDC5, TXNL1, U2AF1, U2AF2, UACA, UBA1, UBA3, UBA6, UBAP2L, UBE2D3, UBE2K, UBE2L3, UBE2N, UBE2V1, UBE2Z, UBR4, UBXN1, UBXN4, UCHL3, UCHL5, UFL1, UGDH, UGGT1, UGP2, UGT1A1, UGT2A3, UGT2B17, UMPS, UNC45A, UNC80, UPF1, UQCRB, UQCRC1, UQCRC2, UQCRFS1, UQCRH, USH1C, USO1, USP14, USP15, USP5, USP7, USP9X, UTP14A, VAMP3, VAMP8, VAPB, VARS1, VASP, VAT1, VBP1, VCL, VCP, VDAC1, VDAC2, VDAC3, VIL1, VILL, VNN1, VPS13C, VPS26A, VPS29, VPS35, VPS37B, VPS4B, VSNL1, VTA1, VWA5A, WARS1, WASF2, WASL, WDR1, WDR43, XDH, XPNPEP1, XPO1, XRCC4, XRCC5, XRCC6, YARS1, YBX1, YBX3, YES1, YLPM1, YWHAB, YWHAE, YWHAG, YWHAH, YWHAQ, YWHAZ, ZC3H18, ZC3HAV1, ZFR, ZYX, ZZEF1

Column: 42003_2025_8460_MOESM2_ESM.xlsx-IDs_S08_CC_C2_3h-Unnamed_5
Genes (1728): AACS, AAMP, AARS1, ABAT, ABCC3, ABCD3, ABCE1, ABCF1, ABHD10, ABHD11, ABHD14B, ABI1, ABLIM1, ABRAXAS2, ACAA1, ACAA2, ACACA, ACAD9, ACADM, ACADS, ACADSB, ACADVL, ACAT1, ACAT2, ACBD3, ACBD5, ACE, ACIN1, ACLY, ACO1, ACO2, ACOT11, ACOX1, ACP1, ACSF2, ACSL1, ACSL3, ACSL4, ACSL5, ACSS1, ACSS2, ACTB, ACTBL2, ACTN1, ACTN4, ACTR1A, ACTR2, ACTR3, ACY1, ACY3, ADA, ADAM10, ADAM9, ADAR, ADD1, ADD3, ADH1C, ADH5, ADPRS, ADSL, ADSS2, AFDN, AFG3L2, AGMAT, AGPS, AGR2, AGR3, AHCY, AHCYL1, AHCYL2, AHNAK, AIFM1, AIMP1, AIMP2, AK1, AK2, AK3, AK4, AKR1A1, AKR1B10, AKR1C1, AKR1C3, AKR7A2, AKR7A3, ALB, ALDH16A1, ALDH18A1, ALDH1A1, ALDH1B1, ALDH2, ALDH3A1, ALDH3A2, ALDH6A1, ALDH7A1, ALDH9A1, ALDOA, ALDOB, ALDOC, AMPD2, ANKRD30A, ANP32A, ANP32B, ANPEP, ANXA1, ANXA10, ANXA11, ANXA13, ANXA2, ANXA3, ANXA4, ANXA5, ANXA7, AP1B1, AP1G1, AP1M2, AP2A1, AP2B1, AP2M1, AP3B1, AP3S1, APAF1, APEH, APEX1, API5, APMAP, APOA4, APPL2, APRT, ARCN1, ARF3, ARF4, ARF5, ARFGAP3, ARFGEF2, ARFIP1, ARHGAP1, ARHGAP18, ARHGDIA, ARHGEF10L, ARL6IP5, ARL8B, ARMCX4, ARPC1B, ARPC2, ARPC3, ARPC4, ARPC5, ARRB1, ASAH1, ASL, ASPH, ASS1, ATAD3A, ATF7IP2, ATIC, ATL3, ATOX1, ATP13A1, ATP1A1, ATP1B1, ATP2A2, ATP2B4, ATP5F1A, ATP5F1B, ATP5F1C, ATP5F1D, ATP5PB, ATP5PD, ATP5PF, ATP5PO, ATP6V1A, ATP6V1B2, ATP6V1E1, ATP6V1H, ATXN2L, AUH, BAG6, BAX, BCAP31, BCAR1, BCAS1, BCL2L14, BCL2L15, BCOR, BDH1, BDH2, BIN1, BKGD, BLVRB, BOLA2B, BPNT1, BRCC3, BRI3BP, BROX, BSG, BTF3, BUB3, BZW1, BZW2, C1QBP, C1orf116, CA1, CA2, CA9, CAB39, CACNA1A, CACYBP, CAD, CALB2, CALM1, CALML4, CALR, CALU, CAMK2D, CAMSAP3, CAND1, CANX, CAP1, CAPG, CAPN1, CAPN2, CAPN5, CAPNS1, CAPRIN1, CAPZA1, CAPZA2, CAPZB, CARM1, CARMIL1, CARS1, CASK, CASP3, CASP6, CAST, CAT, CBR1, CBR4, CBX3, CC2D1A, CCAR2, CCDC25, CCDC47, CCNJ, CCT2, CCT3, CCT4, CCT5, CCT6A, CCT7, CCT8, CD2AP, CD44, CD47, CD59, CD9, CDC37, CDC42, CDC42BPB, CDC50A, CDH1, CDH17, CDHR2, CDHR5, CDK5RAP3, CDKN2AIP, CDV3, CERS6, CES2, CFL1, CGN, CHCHD2, CHCHD3, CHD4, CHGA, CHMP1A, CHMP2A, CHMP2B, CHMP4B, CHMP5, CHP1, CIAPIN1, CIB1, CIRBP, CISD1, CKAP4, CKAP5, CKMT1B, CLCA1, CLDN3, CLIC1, CLIC3, CLIC4, CLINT1, CLPP, CLTA, CLTB, CLTC, CMAS, CMBL, CMPK1, CNDP2, CNN2, CNN3, CNOT12, CNPY2, COA3, COG2, COG4, COG5, COL17A1, COMT, COPA, COPB1, COPB2, COPE, COPG1, COPG2, COPS3, COPS4, COPZ1, COQ3, COQ6, COQ9, CORO1B, CORO1C, CORO7, COTL1, COX4I1, COX5A, COX5B, COX6B1, COX6C, COXFA4L3, CPD, CPNE1, CPNE3, CPOX, CPPED1, CPS1, CPT1A, CPT2, CRACD, CRAT, CRK, CRYBG1, CRYL1, CRYZ, CS, CSDE1, CSE1L, CSNK1A1, CSNK2A1, CSRP1, CSTB, CSTF2, CTBP2, CTNNA1, CTNNB1, CTNNBL1, CTNND1, CTPS2, CTSA, CTSB, CTSD, CTSS, CTSZ, CTTN, CUL4A, CYB5A, CYB5R3, CYBA, CYBRD1, CYC1, CYCS, CYFIP1, CYP2C8, CYP2S1, CYP3A4, CYP51A1, DAP3, DARS1, DBI, DBNL, DCPS, DCTD, DCTN1, DCTN2, DCTN3, DCTPP1, DCXR, DDAH1, DDAH2, DDB1, DDC, DDOST, DDX1, DDX17, DDX19B, DDX21, DDX23, DDX39B, DDX3X, DDX42, DDX46, DDX5, DECR1, DEK, DENND4C, DHCR7, DHRS11, DHRS4, DHRS7, DHX15, DHX9, DIABLO, DIAPH1, DKC1, DLAT, DLD, DLST, DMBT1, DNAJA1, DNAJA2, DNAJB1, DNAJB11, DNAJC10, DNAJC3, DNAJC7, DNM1L, DNM2, DPM3, DPP3, DPP4, DPP7, DPYSL2, DSG2, DSP, DSTN, DTYMK, DUSP23, DYNC1H1, DYNC1I2, DYNC1LI1, DYNC1LI2, DYNLL2, ECH1, ECHDC1, ECHS1, ECI2, ECPAS, EDC4, EEA1, EEF1A1, EEF1B2, EEF1D, EEF1G, EEF2, EFHD2, EFTUD2, EGLN1, EHD1, EHD4, EHHADH, EIF2A, EIF2S1, EIF2S2, EIF2S3, EIF3A, EIF3B, EIF3CL, EIF3E, EIF3F, EIF3H, EIF3I, EIF3J, EIF3K, EIF3L, EIF4A1, EIF4A2, EIF4A3, EIF4B, EIF4E, EIF4G1, EIF4G2, EIF4H, EIF5, EIF5A, EIF5B, EIF6, ELAVL1, ELOB, ELOC, EML4, ENO1, ENO2, ENO3, ENOPH1, ENSA, EPB41, EPB41L1, EPB41L2, EPB41L3, EPCAM, EPHX1, EPHX2, EPPK1, EPRS1, EPS15, EPS15L1, EPS8, EPS8L2, EPS8L3, ERAP1, ERGIC1, ERH, ERLIN2, ERMP1, ERN2, ERO1A, ERP29, ERP44, ESD, ESYT1, ESYT2, ETF1, ETFA, ETFB, ETFDH, ETHE1, EWSR1, EXOC2, EXOC7, EZR, F11R, FABP1, FABP2, FABP5, FADS2, FAHD2A, FAM114A1, FAM120A, FAM3B, FAM3C, FAM3D, FARSA, FARSB, FASN, FBL, FBLIM1, FBP1, FBXO2, FCGBP, FDFT1, FDPS, FDXR, FER1L6, FH, FHL2, FHOD1, FKBP1A, FKBP3, FKBP4, FLII, FLNA, FLNB, FLOT1, FSCN1, FUBP1, FUBP3, FUCA2, FUS, FUT3, FXR1, G3BP1, G6PD, GALE, GALK1, GALK2, GALNT1, GALNT3, GALNT7, GANAB, GAPDH, GARS1, GART, GATM, GBA1, GBE1, GBP2, GCLC, GCN1, GDA, GDI1, GDI2, GDPD3, GET3, GFPT1, GFUS, GGCT, GGH, GHITM, GIGYF2, GLB1, GLG1, GLO1, GLOD4, GLRX, GLRX3, GLS, GLUD1, GMDS, GMPPB, GMPR2, GNA11, GNA13, GNAI3, GNB1, GNB2, GNS, GOLGA2, GOLGA4, GOLGB1, GOLM1, GORASP2, GOSR1, GOT1, GOT2, GPA33, GPD1L, GPD2, GPHN, GPI, GPRC5A, GPX2, GPX4, GRB2, GRHPR, GRN, GRPEL1, GRSF1, GSN, GSPT1, GSR, GSS, GSTA2, GSTK1, GSTM1, GSTM3, GSTM4, GSTO1, GSTP1, GSTT1, GTF2I, H1-0, H1-4, H1-5, H2AC17, H2AZ1, H2BC17, H2BC18, H3C12, H4C16, HACL2, HADH, HADHA, HADHB, HARS1, HDGF, HDGFL2, HDHD5, HDLBP, HEBP1, HEBP2, HECTD3, HEXA, HEXB, HGS, HIBADH, HIBCH, HID1, HINT1, HIP1R, HK2, HKDC1, HLA-A, HLA-C, HLA-DRB1, HLA-G, HMGA1, HMGB1, HMGB2, HMGCL, HMGCS1, HMGN1, HMOX1, HNRNPA0, HNRNPA1, HNRNPA2B1, HNRNPA3, HNRNPC, HNRNPD, HNRNPDL, HNRNPF, HNRNPH2, HNRNPH3, HNRNPK, HNRNPL, HNRNPM, HNRNPR, HNRNPU, HNRNPUL1, HNRNPUL2, HP1BP3, HPCAL1, HPGD, HPRT1, HSD17B10, HSD17B11, HSD17B12, HSD17B2, HSD17B4, HSD17B8, HSDL2, HSP90AA1, HSP90AB1, HSP90B1, HSPA1A, HSPA4, HSPA5, HSPA8, HSPA9, HSPB1, HSPD1, HSPE1, HSPG2, HSPH1, HTATIP2, HUWE1, HYOU1, IARS1, IARS2, IDH1, IDH2, IDH3A, IDH3B, IDH3G, IDI1, IGF2BP2, IGF2R, IGFBP2, IK, IL16, ILF2, ILF3, IMMT, IMPA1, IMPDH2, INF2, IPO5, IPO7, IQGAP1, IQGAP2, IRF2BP2, IRGQ, IST1, ITGA2, ITGA6, ITGB1, ITGB4, ITLN1, ITPR3, IVD, JPT1, JUP, KARS1, KHSRP, KIAA1217, KIF13B, KIF5B, KLC1, KLC4, KLK6, KPNA4, KPNB1, KRT1, KRT10, KRT18, KRT19, KRT20, KRT6B, KRT7, KRT8, KRT9, KTN1, L2HGDH, LACTB2, LAD1, LAMP1, LAP3, LARP4B, LARS1, LASP1, LBR, LDHA, LDHB, LETM1, LGALS2, LGALS3, LGALS3BP, LGALS4, LIG4, LIMA1, LIN7C, LLGL2, LMAN1, LMAN2, LMNA, LMNB1, LMNB2, LMO7, LNPK, LOC102724023, LONP1, LPP, LRBA, LRP1, LRPAP1, LRPPRC, LRRC47, LRRC59, LRRFIP1, LSM4, LSM6, LSM7, LSM8, LSR, LSS, LTA4H, LTF, LUC7L, LUC7L3, LY75, LYAR, LYN, LYPLA1, LYZ, M6PR, MACROH2A1, MACROH2A2, MAGT1, MAN2A1, MANF, MAOA, MAOB, MAP2K1, MAP2K2, MAP4, MAPK1, MAPK3, MAPRE1, MAPRE2, MARCKS, MARCKSL1, MARK2, MARS1, MAT2A, MAT2B, MATR3, MAVS, MCCC1, MCCC2, MCM2, MCM3, MCU, MDH1, MDH2, MDK, ME1, ME2, MEP1A, MESD, MGAM2, MGST3, MIA3, MIF, MISP, MIX23, MLEC, MME, MMP24OS, MMUT, MOGS, MPI, MPST, MRPL11, MRPL12, MRPL24, MRPL38, MRPS22, MRPS27, MRPS34, MRTO4, MT-CO2, MTA2, MTAP, MTCH2, MTDH, MTHFD1, MTPN, MTTP, MTX1, MTX2, MUC1, MUC13, MUC2, MUC3A, MUC6, MVD, MVP, MYCBP, MYDGF, MYH14, MYH9, MYL1, MYL12A, MYL6, MYO15B, MYO18A, MYO1A, MYO1C, MYO1D, MYO5B, MYO5C, MYO6, MYO7B, MYOF, NAA15, NAGK, NAMPT, NANS, NAP1L4, NAPA, NAPG, NAPRT, NARS1, NASP, NCKAP1, NCLN, NDRG1, NDUFA10, NDUFA12, NDUFA2, NDUFA5, NDUFA6, NDUFA7, NDUFA8, NDUFB10, NDUFB4, NDUFS1, NDUFS2, NDUFS3, NDUFS8, NDUFV1, NENF, NEU1, NFKB1, NHERF1, NHSL3, NIBAN2, NIPSNAP1, NIT1, NIT2, NLRP7, NME1, NMI, NMT1, NNT, NOMO1, NONO, NOP16, NOP2, NOP56, NOP58, NPC2, NPEPPS, NPM1, NPTN, NQO1, NSDHL, NSF, NSFL1C, NSUN2, NUBP1, NUCB1, NUCB2, NUCLEOLIN, NUDC, NUDCD1, NUDT12, NUDT16, NUDT21, NUDT5, NUMA1, NUMB, NUP155, NUP98, NUTF2, OAS1, OAT, OCIAD1, OCIAD2, OCLN, OGDH, OLA1, OLFM4, OPA1, OSBP, OTC, OTUB1, OXCT1, OXSR1, P4HA1, P4HA2, P4HB, PA2G4, PABPC1, PABPN1, PACSIN2, PAFAH1B1, PAICS, PAIP1, PAK1, PAK2, PALLD, PAPSS2, PARK7, PARP1, PARP4, PAXX, PBDC1, PC, PCBD1, PCBP1, PCCA, PCK1, PCK2, PCMT1, PCNA, PCYOX1, PCYT2, PDAP1, PDCD10, PDCD4, PDCD6, PDCD6IP, PDHA1, PDHB, PDIA3, PDIA4, PDIA6, PDLIM1, PDLIM2, PDLIM5, PDXDC1, PEBP1, PEPD, PEX11B, PFAS, PFDN1, PFDN2, PFKFB2, PFKFB4, PFKL, PFKM, PFKP, PFN1, PGAM1, PGAM5, PGD, PGK1, PGLS, PGM1, PGM2, PGM3, PGP, PGRMC1, PGRMC2, PHB1, PHB2, PHGDH, PHPT1, PICALM, PIGR, PIR, PITPNA, PITPNB, PITRM1, PKM, PKP2, PKP3, PLBD1, PLBD2, PLCB3, PLEC, PLEKHA1, PLIN3, PLOD1, PLOD2, PLOD3, PLPBP, PLS1, PLS3, PLXNB2, PML, PMM2, PMPCA, PMPCB, PNN, PNP, PNPO, POF1B, POLDIP3, POLG, POLR2A, POLR2B, PON2, POR, PPA1, PPA2, PPCS, PPIA, PPIB, PPIC, PPL, PPM1A, PPME1, PPP1CA, PPP1CB, PPP1R12A, PPP1R13L, PPP1R1B, PPP1R7, PPP2CB, PPP2R1A, PPP2R2A, PPP3CA, PPP4R1, PRDX1, PRDX2, PRDX3, PRDX4, PRDX5, PRDX6, PREP, PRKAA1, PRKAR2A, PRKCD, PRKCSH, PRKDC, PRMT5, PRPF19, PRPF3, PRPF40A, PRPF6, PRPF8, PRPS1, PRPS2, PRPSAP2, PRR15, PRRC2C, PRXL2A, PRXL2B, PSAP, PSAT1, PSMA1, PSMA2, PSMA3, PSMA4, PSMA5, PSMA6, PSMA7, PSMB1, PSMB2, PSMB3, PSMB4, PSMB5, PSMB7, PSMB8, PSMC1, PSMC2, PSMC3, PSMC4, PSMC5, PSMC6, PSMD1, PSMD10, PSMD11, PSMD12, PSMD13, PSMD14, PSMD2, PSMD3, PSMD4, PSMD5, PSMD6, PSMD8, PSMD9, PSME1, PSME2, PSPC1, PTBP1, PTCD3, PTGES2, PTGES3, PTGR1, PTK2, PTPA, PTPN11, PTPRF, PTRH2, PTRHD1, PUF60, PXN, PYCARD, PYCR1, PYGB, PYM1, QARS1, QDPR, QPRT, QSOX1, RAB10, RAB11B, RAB14, RAB18, RAB1A, RAB25, RAB27A, RAB27B, RAB35, RAB3GAP2, RAB6A, RAB7A, RAB8A, RABGGTA, RAC1, RACK1, RAD23B, RAD50, RALY, RAN, RANBP1, RANBP2, RANGAP1, RAP1B, RAP2B, RAPH1, RARS1, RBBP4, RBBP7, RBM14, RBM25, RBM27, RBM4, RBM47, RBM8A, RBMX, RBP2, RCC1, RCC2, RCN1, RDH11, REEP5, REEP6, REG4, RELA, RETSAT, RHOA, RHOF, RHPN2, RNASE1, RNF213, RNH1, RNPEP, ROBO1, ROCK2, RPA1, RPIA, RPL10, RPL10A, RPL11, RPL12, RPL13, RPL13A, RPL14, RPL15, RPL17, RPL18, RPL18A, RPL19, RPL21, RPL22, RPL23A, RPL24, RPL26, RPL27, RPL27A, RPL28, RPL29, RPL3, RPL30, RPL31, RPL32, RPL35, RPL35A, RPL36, RPL36AL, RPL37A, RPL38, RPL4, RPL5, RPL6, RPL7, RPL7A, RPL8, RPLP0, RPLP2, RPN1, RPN2, RPS10, RPS11, RPS12, RPS13, RPS14, RPS15, RPS15A, RPS16, RPS17, RPS18, RPS19, RPS2, RPS20, RPS21, RPS25, RPS27L, RPS3, RPS3A, RPS4X, RPS5, RPS6, RPS6KA1, RPS6KA3, RPS6KB2, RPS7, RPS8, RPS9, RPSA2, RRAS2, RRBP1, RRP12, RRS1, RSL1D1, RTCB, RTN4, RTRAF, RUVBL1, RUVBL2, S100A10, S100A11, S100A13, S100A14, S100A4, S100A6, S100P, SACM1L, SAE1, SAFB, SAMM50, SAR1B, SARNP, SARS1, SARS2, SART3, SBDS, SCARB2, SCCPDH, SCD, SCFD1, SCIN, SCP2, SCRIB, SCRN1, SCYL1, SDCBP, SDCBP2, SDHA, SDHB, SEC13, SEC16A, SEC22B, SEC23A, SEC23IP, SEC24A, SEC24C, SEC31A, SEC61A1, SEC61B, SELENBP1, SEPHS2, SEPTIN11, SEPTIN2, SEPTIN7, SEPTIN9, SERBP1, SERPINB1, SERPINB5, SERPINB6, SERPINB9, SERPINH1, SET, SF1, SF3A1, SF3A3, SF3B1, SF3B2, SF3B3, SFN, SFPQ, SFXN1, SGPL1, SGTA, SH3BGRL3, SH3BP1, SH3GL1, SH3GLB1, SH3KBP1, SHC1, SHMT1, SHMT2, SHROOM3, SHTN1, SI, SIAE, SKP1, SLC12A2, SLC12A7, SLC16A1, SLC16A3, SLC17A5, SLC25A1, SLC25A13, SLC25A24, SLC25A3, SLC25A5, SLC25A6, SLC2A1, SLC3A2, SLC4A4, SLC5A1, SLC67A1, SLC6A8, SLK, SMARCA5, SMARCC1, SMC1A, SMIM24, SMPDL3B, SMS, SNAP23, SND1, SNRNP200, SNRNP70, SNRPA, SNRPA1, SNRPB, SNRPB2, SNRPD2, SNRPF, SNX1, SNX12, SNX2, SNX3, SNX5, SNX6, SOD1, SORD, SPAG9, SPINT1, SPR, SPTAN1, SPTBN1, SPTLC1, SQOR, SRC, SRI, SRP54, SRP68, SRP72, SRP9, SRPRB, SRRM1, SRRM2, SRRT, SRSF1, SRSF2, SRSF3, SRSF5, SRSF9, SSB, SSBP1, SSH3, SSR1, SSRP1, ST13, STARD10, STAT1, STAT3, STAU1, STIP1, STK24, STK39, STMN1, STOML2, STRAP, STT3B, STX3, STX7, STXBP2, STXBP3, SUB1, SUCLA2, SUCLG1, SUCLG2, SUGT1, SULT1A3, SUMF2, SUN1, SUPT16H, SURF4, SVIL, SWAP70, SYNCRIP, SYNGR2, SYNJ2BP, SYTL4, TACSTD2, TAF15, TAGLN2, TALDO1, TARS1, TBC1D8B, TBCA, TBL2, TCEA1, TCOF1, TCP1, TECR, TEP1, TES, TEX264, TF, TFAM, TFF2, TFF3, TFG, TFRC, TGM2, THEM6, THNSL1, THOP1, THRAP3, THUMPD1, TIMM44, TJP1, TJP2, TJP3, TKFC, TKT, TLN1, TM9SF2, TM9SF3, TMED10, TMED2, TMED4, TMED5, TMED7, TMED9, TMEM181, TMOD3, TMPO, TMSB4X, TMX1, TNIK, TOM1, TOMM70, TOP1, TOR1AIP1, TOR3A, TP53BP1, TP53I11, TP53I3, TPD52, TPD52L2, TPI1, TPM1, TPM3, TPM4, TPMT, TPP2, TPR, TPST2, TRA2B, TRAM1, TRAP1, TRAPPC3, TRIM16, TRIM25, TRIM28, TRIR, TRMT10C, TSC22D4, TSFM, TSG101, TSN, TSNAX, TSPAN8, TST, TTC38, TTLL12, TUBA1A, TUBA4A, TUBB, TUBB4B, TUBG1, TUFM, TWF1, TWF2, TXN, TXNDC17, TXNDC5, TXNL1, TXNRD1, U2AF2, U2SURP, UBA1, UBA2, UBA3, UBA6, UBAP2L, UBE2D3, UBE2K, UBE2L3, UBE2M, UBE2N, UBE2V2, UBR4, UBXN1, UCHL3, UFL1, UGDH, UGGT1, UGP2, UGT1A1, UGT2A3, UGT2B17, UMPS, UNC45A, UPF1, UQCRB, UQCRC1, UQCRC2, UQCRFS1, UQCRH, UQCRQ, USH1C, USO1, USP14, USP5, USP7, USP9X, VAMP8, VAPB, VARS1, VASP, VAT1, VBP1, VCL, VCP, VDAC1, VDAC2, VDAC3, VIL1, VILL, VNN1, VPS26A, VPS29, VPS35, VPS4B, VSNL1, VTA1, VWA5A, WARS1, WASF2, WASHC2A, WASL, WDFY1, WDR1, WIPF2, XPNPEP1, XPO1, XRCC5, XRCC6, YARS1, YBX1, YES1, YKT6, YLPM1, YTHDF2, YWHAB, YWHAE, YWHAG, YWHAH, YWHAQ, YWHAZ, ZC3HAV1, ZFR, ZG16, ZYX
